Paper: PMC10345856
Gene lists read by software from the paper's tables and supplementary files (Rummagene). Names were converted to human gene symbols, whatever the organism studied; row order is not kept.

Column: main.pdf-7-Unnamed_11
Genes (6): IL10 IL2 IL17A IL5 IL4 IL13
